Paper: PMC2244703
Source: Rummagene, which extracts columns of genes from supplementary tables. Genes are given as human symbols even where the study used another organism, and not in the table's order.

Column: pone.0001670.s003.xls-LM_results_mod-Gene_ID
Caption: in a significant (FDR<0.05) change in the expression of 490 genes (Figure 1 and **Table S1**)  (0.05 MB XLS)  Click here for additional data file
Genes (447): ASH2L, KNG1, LMNA, FADS1, RPS6KA3, IGFBP4, TXNIP, BST2, AZIN1, OSR1, PSMD1, CIAO1, ALDH4A1, ALDH3A2, EIF2S3, PLS3, SLC35B1, PTPRC, APOA1, PSRC1, DCTN2, YME1L1, AKR1C4, PPM1A, CCND1, UTP14C, CEBPG, CSE1L, TLN1, CPS1, SLC25A13, GAS2, PTDSS1, EIF4G2, APPBP2, RPP14, AMACR, ARL6IP1, RECQL, ATIC, UBE2A, GRB2, IFRD1, ALDH1A1, GLG1, PKP2, APOH, C5, EPHX1, TNKS, HDGF, PSMB5, MBD4, NDUFS3, HPR, TAF9, CALM3, CDC23, STAT3, ACAT2, CPE, CETN2, ITIH3, FMO5, RNASE6, CTNNB1, FGB, TM9SF1, GCH1, COPS2, TLE5, TM4SF4, CUL4B, PSMA6, RAE1, IPO5, SMARCA5, ITPRID2, NHERF1, BHMT, FBXO21, ATXN10, CYP4F3, KTN1, G6PC1, USP9X, UBE4A, MDH1, NASP, UCHL3, HPRT1, ABAT, SF3B1, SDCBP, PON1, EPS8, SPARCL1, HPGD, DEK, ITIH2, RARS1, DPP4, CAPNS1, ABCB1, MTRR, SEC24B, DHCR24, GHITM, AGPAT2, NR1H4, SMAD4, CNIH1, PGK1, ENPEP, GFPT1, BTG3, TOB1, PHYH, HNRNPU, ALDH9A1, ANXA1, SLC6A7, RRM1, GSTA4, SF3A3, AFG3L2, TGFBR2, USP7, HSD17B4, ITM2B, CASC3, MPDZ, PRKDC, CALU, PTPN4, SRP54, UAP1, PEX3, AKAP12, MECP2, CPNE3, MSMO1, CLPX, ACO1, COMT, DELE1, JUND, CPD, TM4SF1, HNRNPR, ACTG1, MACROH2A1, ORM1, SPP1, CAPN1, GNS, LAPTM4A, FOXO1, CTTN, ACAA2, IMPA2, HDAC6, CHD1, SDR39U1, SRRM1, GGCX, GPI, MRPL9, DIAPH1, ALDH2, INPP1, PTPA, PLPBP, CREBBP, ZMYM2, EIF5, SEC62, DIMT1, MAT1A, DUSP11, AKAP9, CD9, CAPN2, ERCC3, FUS, FBL, UBL3, PSMA4, B4GALT3, CTPS1, RAB13, CANX, PSMB4, SELENOP, PPM1B, APP, NFKB1, KYNU, TMED9, CETP, ERLIN1, TAF11, ACOX1, SURF1, MAN2C1, MRPS31, XPO1, CES2, ZNHIT1, GOSR1, SNX4, ADSL, PPT1, IDH2, CNBP, SYNGR2, FUCA1, SLC25A6, AASDHPPT, UBXN8, DDOST, PZP, F8A1, ERBB3, AGXT, RBBP8, SSR4, MASP2, TOP1, TRA2B, RAB27A, SLC35A1, CYC1, EXTL2, SERINC3, GLUD2, NAMPT, PCK1, IVNS1ABP, TRAPPC8, EFNA1, PDE8A, DAZAP2, KLKB1, CCT2, CYP4F2, APLP2, HSF4, DMTN, EIF2B2, ICAM1, GRSF1, CREG1, PGM1, EXT1, NIPSNAP1, CTDSP2, OAT, MERTK, AAMP, PTPRA, PEX2, ISLR, EIF2S1, DUSP6, CTSA, RP2, PLD1, AKAP1, PIGC, TYMS, COPE, IFRD2, TIAL1, PCK2, AMFR, DMD, TJP2, PRG4, CTH, ATP5F1A, NDUFS1, ZNF32, RTN4, SLC20A1, TLE4, NMI, CLN3, TTC1, MRPS11, FBLN5, TRIP12, POLR2C, NFIL3, ITGB2, SDC2, ALAD, VAPA, BCR, GTF2E2, BAZ2B, PLPP3, DDB1, GSPT1, RUVBL2, PFDN6, TSPAN6, ANPEP, C4BPA, CTSC, HERPUD1, CRY1, MAN2A1, PLXNB2, RPA2, SQSTM1, CPB2, F7, EDF1, FGG, TAF7, HGFAC, TERT, TOMM70, PSMG1, ACY1, COPB2, CDA, TSC22D1, MGMT, IARS1, RRAGA, CLTA, SORL1, MTF1, MBL2, MCM6, NID1, TST, PCYT2, COPA, SSR1, CD164, IBTK, STAU1, OXA1L, TNFAIP1, PRDX4, PSMB2, ZBTB18, RBFOX2, ARPC5, RTN2, EEF2, MYC, ARID4B, RRAS, CD81, HSPA1B, ZFR, ECHS1, UBE3A, TACC2, C1QB, VAMP8, DLAT, ADAM15, PSMA1, OSTF1, DCTD, TOP2B, EIF3G, PSMD11, IDH3B, ASL, ACADSB, FBXW11, BLOC1S1, ALAS1, CSTF3, CD14, FABP1, ART4, DARS1, TM9SF2, ERGIC3, GLYAT, FAH, LAMB2, MDH2, DNAJB9, MLEC, P4HB, OS9, CALD1, UBQLN2, ARPC4, CDK2AP2, RNF103, LBR, CPO, GLB1, ANXA11, RXYLT1, ARL6IP5, IGF2, PPP6C, EIF4A1, HMGCS2, SLC11A2, CLTC, PPP1R7, TXNRD1, MCCC2, FETUB, MTHFD1, ATP5F1C, PDHB, EHMT2, PSMF1, PROC, USP10, PSMD5, RABGAP1, BLMH, ARG1, HP, ABCC2, AKR1C3, GYPC, SEC23A, PTP4A2, SLCO1B1, MAGED1, APOB, CYP1A1, ANXA7, BMP2K, PDZK1, ANXA4, DHX16, RDX, FBXO7, PLOD1, ADNP, B4GALT2, VPS52
